Gene lists read by software from the paper's tables and supplementary files (Rummagene). Names were converted to human gene symbols, whatever the organism studied; row order is not kept.

Genes (8): IL12B, IL20, TNF, STAMBP, CCL23, IL10RB, IL15RA, OSM
Column: medi-105-e51493-s006.xlsx-Supplementary_Table_S8-Unnamed_1; medi-105-e51493-s007.xlsx-Supplementary_Table_S9-Supplementary_Table_S9_Effect_of_circulating_inflammatory_protein_levels_on_cancers

Paper: PMC13773395
